Gene lists read by software from the paper's tables and supplementary files (Rummagene). Names were converted to human gene symbols, whatever the organism studied; row order is not kept.

Genes (127): ACP1, ACTR1A, AHCYL1, AKT1, ANAPC5, AP2M1, ARIH2, BLMH, BLNK, BTBD1, BTBD2, BTK, CAP1, CAPZA2, CAPZB, CD14, CD36, CD79B, CDC16, CDC23, CDC27, CDH1, CLC, CLTC, CUL5, CYBB, DCTN4, DCTN6, DLC1, DYNC1LI1, FBXO7, FBXW2, FKBP1B, FPR1, HERC5, HLA-C, HMGB1, ICAM4, IFITM1, IFITM2, IGLL1, ITGA4, ITPR2, KEAP1, KIF22, KIF2A, KIFAP3, KLRG1, KRAS, LAT, LCP2, LGMN, LYN, MKRN1, NARF, NCK1, NFATC1, NFATC3, NPEPPS, PIK3C3, PIK3CB, PIK3CD, PPP2CA, PPP2CB, PPP2R1A, PPP2R1B, PPP2R5A, PPP2R5C, PPP2R5E, PPP3CA, PRKACB, PRKCQ, PSMA1, PSMA2, PSMA3, PSMA4, PSMA7, PSMB1, PSMB10, PSMB2, PSMB5, PSMC3, PSMC6, PSMD1, PSMD10, PSMD12, PSMD3, PSMD7, PSMD8, PSMF1, PTPN22, PTPN6, PTPRC, RAC1, RAP1A, RNF130, RNF6, RPN2, S100A8, S100A9, SEC24B, SEC31A, SELL, SH2D1A, SIAH2, SKP1, SNAP23, SPTBN2, TLR2, TRIP12, TYROBP, UBAC1, UBE2D2, UBE2D3, UBE2E1, UBE2E3, UBE2G1, UBE2G2, UBE2K, UBE2M, UBE2N, UBE2V2, UBE4A, VCAM1, VTI1B, YES1, YWHAZ
Column: 40364_2024_594_MOESM5_ESM.xlsx-GSE5550_immune_system-ENSEMBL

Genes (60): ABL1, ACTL6A, CCNH, CDC27, CDK2, CDK7, CETN2, CHD1L, COPS2, COPS3, COPS4, COPS5, COPS8, CUL4A, DDB1, ERCC8, FANCF, GTF2H1, GTF2H4, MBD4, MLH1, MSH2, MSH6, NBN, PARP1, PMS1, POLD1, POLE2, POLE3, POLR2B, POLR2C, POLR2E, POLR2K, PPIE, PRKDC, PRPF19, RAD1, RAD17, RAD23B, RAD50, RBBP8, RFC3, RFC4, RPA1, RPA2, RUVBL1, SMARCA5, SUMO1, TCEA1, TDG, TERF1, TERF2IP, TOPBP1, UBE2N, UBE2V2, UBP1, USP1, XPC, XRCC5, YY1
Column: 40364_2024_594_MOESM5_ESM.xlsx-GSE5550_DNA_repair-SYMBOL

Genes (57): ABL1, ACTL6A, CCNH, CDC27, CDK2, CDK7, CETN2, CHD1L, COPS2, COPS3, COPS4, COPS5, COPS8, CUL4A, DDB1, ERCC8, FANCF, GTF2H4, MBD4, MLH1, MSH2, MSH6, NBN, PARP1, PMS1, POLD1, POLE2, POLE3, POLR2B, POLR2C, POLR2E, POLR2K, PPIE, PRKDC, PRPF19, RAD1, RAD23B, RAD50, RBBP8, RFC3, RFC4, RPA1, RPA2, SMARCA5, SUMO1, TCEA1, TDG, TERF1, TERF2IP, TOPBP1, UBE2N, UBE2V2, UBP1, USP1, XPC, XRCC5, YY1
Column: 40364_2024_594_MOESM5_ESM.xlsx-GSE5550_DNA_repair-ENSEMBL

Genes (65): ARRB1, BCL2L1, CDC14B, CDC42EP3, CSF2RB, DUSP1, FGFR1, FLT3, FNTA, FOXO1, FOXO3, ICMT, IL6R, ITGA2B, KRAS, LAMTOR3, LAT, LYPLA1, MAP2K2, MAPK1, MARK3, MYC, PEBP1, PIK3CB, PPP1CC, PPP2CA, PPP2CB, PPP2R1A, PPP2R1B, PPP2R5A, PPP2R5C, PPP2R5E, PRKACB, PRKCQ, PSMA1, PSMA2, PSMA3, PSMA4, PSMA7, PSMB1, PSMB10, PSMB2, PSMB5, PSMB9, PSMC3, PSMC6, PSMD1, PSMD10, PSMD12, PSMD3, PSMD7, PSMD8, PSMF1, PTPN7, RAC1, RAG1, RANBP9, RAP1A, RAPGEF2, RASA1, RPN2, SPTA1, SPTBN2, TEK, VCL
Column: 40364_2024_594_MOESM5_ESM.xlsx-GSE5550_MAPK_family_signaling-SYMBOL

Genes (64): ARRB1, BCL2L1, CDC14B, CDC42EP3, CSF2RB, DUSP1, FGFR1, FLT3, FNTA, FOXO1, FOXO3, ICMT, IL6R, ITGA2B, KRAS, LAMTOR3, LAT, LYPLA1, MAP2K2, MAPK1, MARK3, MYC, PEBP1, PIK3CB, PPP1CC, PPP2CA, PPP2CB, PPP2R1A, PPP2R1B, PPP2R5A, PPP2R5C, PPP2R5E, PRKACB, PRKCQ, PSMA1, PSMA2, PSMA3, PSMA4, PSMA7, PSMB1, PSMB10, PSMB2, PSMB5, PSMC3, PSMC6, PSMD1, PSMD10, PSMD12, PSMD3, PSMD7, PSMD8, PSMF1, PTPN7, RAC1, RAG1, RANBP9, RAP1A, RAPGEF2, RASA1, RPN2, SPTA1, SPTBN2, TEK, VCL
Column: 40364_2024_594_MOESM5_ESM.xlsx-GSE5550_MAPK_family_signaling-ENSEMBL

Genes (29): ADCY7, ARRB1, CSNK1A1, P4HB, PRKACB, PRKAR1A, PRKAR2B, PSMA1, PSMA2, PSMA3, PSMA4, PSMA7, PSMB1, PSMB10, PSMB2, PSMB5, PSMB9, PSMC3, PSMC6, PSMD1, PSMD10, PSMD12, PSMD3, PSMD7, PSMD8, PSMF1, RPN2, SKP1, SPOP
Column: 40364_2024_594_MOESM5_ESM.xlsx-GSE5550_signaling_by_hedgehog-SYMBOL

Genes (27): ADCY7, ARRB1, CSNK1A1, P4HB, PRKACB, PRKAR1A, PSMA1, PSMA2, PSMA3, PSMA4, PSMA7, PSMB1, PSMB10, PSMB2, PSMB5, PSMC3, PSMC6, PSMD1, PSMD10, PSMD12, PSMD3, PSMD7, PSMD8, PSMF1, RPN2, SKP1, SPOP
Column: 40364_2024_594_MOESM5_ESM.xlsx-GSE5550_signaling_by_hedgehog-ENSEMBL

Genes (59): AKT1, AP2M1, ASH2L, CLC, CLTC, CSNK1A1, CSNK2A1, FZD2, FZD7, GNB2, HDAC1, ITPR2, KLHL12, KRAS, MEN1, MYC, NFATC1, NLK, PFN1, PIP5K1B, PPP2CA, PPP2CB, PPP2R1A, PPP2R1B, PPP2R5A, PPP2R5C, PPP2R5E, PPP3CA, PSMA1, PSMA2, PSMA3, PSMA4, PSMA7, PSMB1, PSMB10, PSMB2, PSMB5, PSMB9, PSMC3, PSMC6, PSMD1, PSMD10, PSMD12, PSMD3, PSMD7, PSMD8, PSMF1, RAC1, RAC2, RPN2, RUVBL1, RYK, SKP1, SNX3, TCF4, TCF7, TERT, VPS26A, YWHAZ
Column: 40364_2024_594_MOESM5_ESM.xlsx-GSE5550_signaling_by_WNT-SYMBOL

Genes (57): AKT1, AP2M1, ASH2L, CLC, CLTC, CSNK1A1, CSNK2A1, FZD2, FZD7, GNB2, HDAC1, ITPR2, KLHL12, KRAS, MEN1, MYC, NFATC1, NLK, PFN1, PIP5K1B, PPP2CA, PPP2CB, PPP2R1A, PPP2R1B, PPP2R5A, PPP2R5C, PPP2R5E, PPP3CA, PSMA1, PSMA2, PSMA3, PSMA4, PSMA7, PSMB1, PSMB10, PSMB2, PSMB5, PSMC3, PSMC6, PSMD1, PSMD10, PSMD12, PSMD3, PSMD7, PSMD8, PSMF1, RAC1, RAC2, RPN2, RYK, SKP1, SNX3, TCF4, TCF7, TERT, VPS26A, YWHAZ
Column: 40364_2024_594_MOESM5_ESM.xlsx-GSE5550_signaling_by_WNT-ENSEMBL

Paper: PMC11069214 (part 4 of 4)
